Gene lists read by software from the paper's tables and supplementary files (Rummagene). Names were converted to human gene symbols, whatever the organism studied; row order is not kept.

Genes (6): CD80, CD34, CD14, CD86, CD19, CD40
Column: 13577_2023_Article_971.nxml--Protein
Caption: In addition to CD7**3**  The lack of the expression of some typical hematopoietic markersCD11bCD14CD19CD34CD40CD79bCD80CD86HLA-DR

Genes (170): IFNGR1, CDH5, PTGDR2, MRC1, MCAM, FCGR1A, KIR3DL1, CD99, CD151, ICAM2, TNFRSF4, BSG, CD74, NRP1, INSR, IL7R, SELPLG, KLRB1, SLAMF1, CD34, ICOSLG, LAMP1, TSPAN7, IL6ST, GYPA, ABCB1, TNFRSF13B, GP9, MUC1, CXCR4, CD9, CD27, ITGAE, CD22, SELP, CD14, TNFRSF1A, CD6, CD177, TNFRSF8, KLRK1, CSF2RA, ENTPD1, CD244, CD63, TLR2, CD59, ICAM1, IL2RG, IGF1R, CD28, CCR6, IL10RA, CD58, PLAUR, CTLA4, PDCD1LG2, SPN, CD4, CR2, CCR7, KIR2DS1, CD53, C5AR1, PDCD1, PSG1, ITGB1, SIGLEC7, ITGB4, CXCR1, IL1R2, ITGB3, SELL, SEMA4D, MME, CEACAM8, NT5E, ABCG2, CD209, SIGLEC9, CD80, CCR5, ITGA5, SIRPB1, CD274, ITGA1, CD226, CD7, LIFR, TNFRSF13C, FLT3, FASLG, ITGA6, LAMP2, SELE, PECAM1, ANPEP, F3, IL3RA, LAIR1, CD93, CD5, IL4R, IL6R, CD40, CD180, CD37, SDC1, FUT4, LILRA5, CD163, CD164, CD38, CD19, CD24, ALCAM, LY9, THBD, FCAR, KLRD1, CD81, TNFRSF9, CXCR3, PTPRC, CSF3R, DPP4, L1CAM, CD47, THY1, NCR2, TFRC, NCR3, NECTIN2, F11R, EGFR, CD109, CD48, CD2, TNFSF8, VCAM1, CD86, CD55, CD36, CR1, CD33, CD44, NCAM1, SEMA7A, CD83, ICOS, FCER2, IL12RB1, CD70, TNFRSF1B, NGFR, FAS, B3GAT1, ITGB2, IL2RB, NCR1, CD40LG, CD200, ICAM3, KIT, LRP1, CD69, CD46, KDR, CCR3, CD72
Column: 13577_2023_971_MOESM2_ESM.docx-0-Protein
Caption: Supplementary file2 (DOCX 44 KB)

Paper: PMC10587256
